Paper: PMC12351926
Gene lists read by software from the paper's tables and supplementary files (Rummagene). Names were converted to human gene symbols, whatever the organism studied; row order is not kept.

Column: 12967_2025_6360_MOESM9_ESM.docx-2-Gene_symbol
Genes (16): FEZ1 IFNB1 XRCC6 MX1 MRC1 CD163 XRCC5 CXCL10 GAPDH HSPA8 STING1 CD86 MSR1 CD68 NSUN5 ISG15
